Paper: PMC7057487
Source: Rummagene, which extracts columns of genes from supplementary tables. Genes are given as human symbols even where the study used another organism, and not in the table's order.

Column: 12864_2020_6613_MOESM1_ESM.xlsx-Table_S10-Gene
Caption: evolution may vary according to taxonomic scale of investigation and genetic distance of species [**1**]  Additional file 1. Supplementary Tables
Genes (140): TIAM1, PTPRR, ANK3, SLC4A4, PLA2G10, NTRK3, ADAMTS13, PPP2CA, CADM2, SEMA6A, KRIT1, GRIK3, IFNGR1, SEMA3F, GALR1, MAPK9, SLC6A4, MAPK1, SEMA3A, LAMC2, SEMA3D, IL1A, CREBBP, CNGA2, SCN9A, NPFFR2, PRKCH, CNTN5, SEMA3E, IGF1R, TYK2, PLA2G6, GLI3, CDH1, PLCL1, TCTN1, KIT, HIF1A, PRKCZ, ROBO1, SCRIB, ITGA9, DPYSL2, BTRC, OPCML, ANO3, GRID1, NLRC3, NOTCH2, GRIA2, VDAC1, CACNA1D, STK3, PGR, NCKAP1, COL6A3, THBS2, PML, ITGA2B, ATP2B1, GRIK2, GSK3B, PTPRS, RELN, MAP3K4, NF1, CD36, MYLK3, ALDH18A1, LAMC3, GNB1, SLC17A6, NFATC3, TSC2, MC2R, SLC1A1, ITGB1, ATP2B2, CYP2B6, FAF1, PDGFC, FRS2, KIF6, CMAS, BRCA1, DUSP6, CACNA1C, GNAQ, LATS2, ATP2B4, ADCY9, DAPK1, MITF, SCN7A, ADORA1, EPHB4, ACOX3, PLA2G2E, WWC1, LIMK2, LIMD1, MCHR1, BRAF, CACNA2D1, NPAS3, HMMR, NRG2, SI, NRG4, MAPK10, TAOK1, GAD1, TMEM132D, ERBB4, ITPR3, MED12, SCN1A, VWC2, MED13L, SHC4, PRKAG1, COL23A1, ARHGEF12, TCTN3, GRIA1, CTTN, PLA2G3, EDNRB, KCNMA1, PLCG2, PCLO, KCNQ3, PARVG, FGFR1, MC1R, SLC6A1, UBR3, DCC, DLGAP1, PRKG2

Column: 12864_2020_6613_MOESM1_ESM.xlsx-Table_S11-Gene
Caption: evolution may vary according to taxonomic scale of investigation and genetic distance of species [**1**]  Additional file 1. Supplementary Tables
Genes (27): CADM2, OPCML, GRIK3, TCTN3, ANO3, SI, VWC2, KIF6, CYP2B6, UBR3, COL23A1, GRIA1, TAOK1, ALDH18A1, FAF1, PTPRS, GRIK2, PGR, BRAF, ADAMTS13, DCC, NPAS3, SCN9A, NLRC3, CNTN5, TMEM132D, CMAS
